Paper: PMC8816379
Source: Rummagene, which extracts columns of genes from supplementary tables. Genes are given as human symbols even where the study used another organism, and not in the table's order.

Column: elife-71521-supp1.docx-3-AP1S3
Caption: (a log2-fold change [FC] cut-off lower or higher than 2.8 [Figure 2, middle panel, **Supplementary file 1c**)  Supplementary tables 1a to g
Genes (25): CDK5R1, DNAJA4, EPB41, FBXO41, FIGN, FZD1, GABRB1, GABRP, GJC2, LEP, NDRG2, NR3C2, POU3F3, PPP1R13B, RNF222, RSPH1, SEMA4D, SERPINB7, SORD, SOX9, TOB1, TRIM29, TSPOAP1, WFDC2, WNT2B
